Paper: PMC12049499
Source: Rummagene, which extracts columns of genes from supplementary tables. Genes are given as human symbols even where the study used another organism, and not in the table's order.

Column: 41419_2025_7691_MOESM12_ESM.docx-0-Gene
Genes (6): LIF, OVOL1, PIM1, SFRP1, SHC4, WNT7A
